Paper: PMC10774565
Source: Rummagene, which extracts columns of genes from supplementary tables. Genes are given as human symbols even where the study used another organism, and not in the table's order.

Column: crc-23-0330-s08.xlsx-Epithelial_cells-BRCA2_versus_Normal
Caption: Table S4: Gene expression differences in epithelial cells, endothelial cells and fibroblasts of BRCA2 mutation carrier compared to non-carrier  Click here for additional data file
Genes (83): TM4SF1, RPLP0, TMEM238, MT-ATP8, TMSB4X, RPL7, EIF3E, ZBTB16, TLE5, ALB, COX7C, HSPA1A, EEF1G, CIAO2B, UBE2S, CEBPD, CITED4, RPL27A, MUCL1, RPS14, RNASEK, RPS29, MRPS24, RPS2, NME2, GADD45B, MT-ND4L, UBC, DDX39B, RPL17, ATP6V0C, RPL38, RPL23A, PIP, FKBP2, S100A10, TUBB4B, EIF4A1, CCN1, RPL10A, ANKRD30A, RPL15, RPS17, SLC25A6, JUND, PLCG2, IER3, PLAAT4, MT2A, KRT18, RPL21, RPS16, SEPTIN7, IER2, RPL31, RPL4, KRT8, MICOS10, SCGB2A2, TRAPPC5, SEPTIN2, SERTAD1, TFF3, RPLP2, SERPINA3, SAP18, MT-ND3, RPS6, SAA1, MICOS13, RPL37A, JUNB, RPS20, GABARAP, PLAAT3, RBIS, RPL23, SOD2, ANXA1, RPL13A, TOMM6, ADIRF, MT1X

Column: crc-23-0330-s08.xlsx-Endothelial_cells-BRCA2_versus_Normal
Caption: Table S4: Gene expression differences in epithelial cells, endothelial cells and fibroblasts of BRCA2 mutation carrier compared to non-carrier  Click here for additional data file
Genes (72): PRXL2A, RPL27A, S100A10, CCL14, SEPTIN7, APOLD1, MICOS10, SEPTIN2, DDX39B, RPL37A, RBIS, RPL21, NME2, RPL23A, LALBA, PALM2AKAP2, ECRG4, PLAAT3, GIMAP7, CSN2, BACC1, RPL31, MICOS13, RPL17, IGF2, RGS16, JUND, EEF1G, TOMM6, RPS6, PIP, PXDC1, TUBA1A, ATF3, SCGB2A2, RNASEK, SEPTIN10, MT1M, MRPS24, DLC1, KLF6, SOX18, RPL38, H4C3, CIAO2B, RPL7, RPS20, RESF1, CAV1, MT2A, CEBPD, RPS29, RPS2, TRAPPC5, ATP6V0C, RPLP2, TMEM35B, RPS16, DIPK2B, CCN2, GABARAP, RPS14, CCN1, EIF4A1, ACTG1, TLE5, LMNA, HLA-DRA, EIF5B, GNG10, RPL13A, ANXA1

Column: crc-23-0330-s08.xlsx-Fibroblasts-BRCA2_versus_Normal
Caption: Table S4: Gene expression differences in epithelial cells, endothelial cells and fibroblasts of BRCA2 mutation carrier compared to non-carrier  Click here for additional data file
Genes (169): FBLN1, OLFML2A, ADAM12, IER3, SEPTIN7, FKBP2, SVEP1, EIF3E, TIMP1, MRPS24, NME2, MXRA7, MGP, SOD3, RPL27A, ATF3, NFKBIA, ABLIM1, CCN5, CLEC3B, CCDC80, RPL38, LAMA2, PCOLCE2, CALM2, UBA52, EIF4A1, RPS6, JUND, MICOS10, RPL17, C11orf96, DLK1, RGCC, GPC3, C3, SOD2, PDK4, SEPTIN2, CTHRC1, LMNA, MT-ATP8, MT2A, RBIS, TMEM35B, RPL21, TOMM6, CCN1, RPS20, PTN, TNXB, KLF6, SOX4, ADH1B, SERPINE2, GPNMB, NNMT, HLA-A, PIP, IGFBP3, MT-ND3, DUSP1, FBLN2, SEPTIN11, RPL10A, CFH, ZBTB16, KLF4, RNASE4, LGALS1, ATP6V0C, CRABP2, RPS2, MT1X, SCGB2A2, IGFBP5, MGST1, TCEAL9, SLC25A6, COL6A2, MT-ND4L, MICOS13, CEBPB, RPS14, ELN, MYOC, MT-ND1, MFAP4, MYC, TSC22D3, MFAP5, ECEL1, TAGLN, EEF1G, RPL13A, DCX, LMO4, VIM, RHOB, CFD, ANXA1, RPS16, PLA2G2A, ZFP36, CLU, FILIP1L, GADD45B, RPS29, CEBPD, RNASEK, PRKAR1A, SPATS2L, RPL23A, IGFBP2, ACKR3, CDK2AP1, SFRP4, RPL31, S100A10, FHL1, GASK1B, MT-ND2, LY6E, GLUL, IGF1, IGFBP6, GSN, CD9, LALBA, BEX3, UAP1, COX7C, H3-3A, RPL7, ANK2, ITM2A, MT1M, CITED2, HES1, RPL23, RPL37A, GNAS, VEGFB, TGFBI, RAMP2, RPL4, MT-CYB, UBC, CRABP1, TRAPPC5, RPL15, EFEMP1, GABARAP, PLCG2, KLF9, CCN2, LAMB1, TLE5, FBN1, DDX39B, RPLP2, CIAO2B, PI16, SAMHD1, CRIP1, SPRY1, NTRK2, RPS17, F3

Column: crc-23-0330-s07.xlsx-Epithelial_cells-BRCA1_vs_Normal
Caption: epithelial cells of BRCA1 mutation carriers expressed higher levels of KRT14 compared with non-carriers (**Supplementary Table S3**)  Table S3: Gene expression differences in epithelial cells, endothelial cells and fibroblasts of BRCA1 mutation carrier compared to non-carrier  Click here for additional data file
Genes (112): RPL10A, RBP1, RPS5, ECRG4, RPL37A, NME2, TLE5, GNAS, MICOS13, CD81, SAP18, RPS17, WFDC2, DST, PSMA6, MIA, RPL21, PRDX1, RPL7, SEPTIN2, S100A11, CTNNB1, CDK2AP1, RPL23A, RPL23, ACTG2, KRT14, RPS20, SCUBE2, S100A10, SPARCL1, HSPA5, KRT19, TIMP1, EIF3E, ACTA2, CITED1, KRT18, VIM, MGP, TPM2, MYLK, CEBPD, RACK1, RPL13A, MT-ND3, CCN1, RPS14, RPS16, CRIP1, RPL35, RPSA, SAA1, RPS6, DDX39B, SERPINA3, UBC, LGALS3, MIF, C18orf32, SOD2, CITED4, TRAPPC5, MICOS10, RPL15, RPL17, EEF1G, RPL38, IER2, TUBB4B, RPS29, RPL31, CST3, PLAAT3, NDUFA13, RPL27A, MT2A, JUND, CIAO2B, MRPS24, SELENOM, TMEM238, RBIS, RPL18A, RPS2, SEPTIN7, APOE, IER3, GABARAP, RPS19, MT1X, CXCL13, RPLP2, ATP6V0C, RPLP0, PLAAT4, ANXA1, CLU, TAGLN, EIF4A1, KRT8, RPS9, DIO2, AGR2, TOMM6, CSRP1, GADD45B, RNASEK, MYL9, RPL4, CCN2, SLC25A6

Column: crc-23-0330-s07.xlsx-Endothelial_cells-BRCA1_vs_Normal
Genes (118): RPL31, KRTCAP2, ID3, DNAJB1, CSN2, KRT19, ID1, S100A10, PPFIBP1, FN1, HLA-DRA, SCGB2A2, APOLD1, CD9, GNG10, RPL13A, MIF, LALBA, PLAAT3, HYAL2, NPDC1, TRAPPC5, NME2, RPL7, RPL23, JUND, IARS2, BACC1, RBIS, RPS6, RPL21, RGS16, CCN2, CCL14, CLDN11, ID2, TOMM6, ARID5B, PALMD, PHLDA1, RPS29, SEPTIN2, TUBA1A, CCN1, RPL17, PKHD1L1, HSPA1A, INTS6, RHOJ, RPS17, SEPTIN7, RPS16, SCN3A, RPL37A, GYPC, SOX18, MRPS24, PDLIM4, SPARCL1, RPL38, RPS2, SEPTIN10, PXDC1, PSMA6, KLF6, PIP, EFEMP1, CRIP1, AKR1C1, MICOS10, AKR1C3, MT2A, EEF1G, HEXIM1, CDC42EP5, LIMS1, BRD2, MMRN1, RPL23A, RBP7, FGL2, TCTN3, ADIRF, HNRNPH1, MTLN, ACKR1, RPL27A, MICOS13, CAVIN2, UBE2V1, RPLP2, GABARAP, DIPK2B, AQP1, RPS20, ANXA1, RCAN1, AKAP12, DUSP6, HLA-DPB1, AZGP1, TLE5, IGF1, HSPA1B, MRC1, PIK3C2G, CD74, IFI27, CTSL, CIAO2B, ATP6V0C, RPS14, TMEM35B, CDK2AP1, DDX39B, PALM2AKAP2, RNASEK, PRXL2A

Column: crc-23-0330-s07.xlsx-Fibroblasts-BRCA1_versus_normal
Genes (178): ABI3BP, CCN2, DDX39B, ITM2A, ANK2, LAPTM4A, RPL17, CDK2AP1, CCN5, KLF6, PDGFRL, GSN, RHOB, CLU, MT-ND3, METAP2, COX7C, ATP6V0C, LMO4, RPLP2, RPL41, SEMA3C, IGF1, SEPTIN7, MT-ND4L, GPNMB, DST, ACKR3, PDK4, EFEMP1, C11orf96, CST3, FHL1, VEGFB, RGCC, MGP, CIRBP, EIF3E, RPS17, TGFBI, TPM1, FILIP1L, SOX4, MFAP5, CRABP1, NME2, FN1, CXCL13, PRKAR1A, EEF1G, TMEM35B, VIM, PLAAT3, SFRP2, SPRY1, GABARAP, COL6A2, ATF3, MRPS24, KLF2, DUSP1, DPT, RPS6, ISG15, IGFBP6, AEBP1, RPL13A, MT2A, RPL37A, SAMHD1, ADH1B, CD81, RPL27A, IRF1, SLC25A6, S100A10, PLCG2, LAMB2, FBLN2, SCGB2A2, HNRNPH1, TCEAL9, RND3, CFD, CRABP2, PTN, PLTP, SEPTIN11, CXCL14, OGN, NNMT, CCDC80, FBLN1, CFH, RPL23A, SVEP1, TAGLN, RPS2, DCX, COL6A1, SOD3, TSC22D3, MICOS13, GASK1B, RPL23, CIAO2B, SEPTIN2, DEPP1, RPL15, GNG10, MICOS10, C3, ABLIM1, FKBP2, THBS2, IGFBP5, HMGN1, SFRP4, ITIH5, ECEL1, RNASE4, TOMM6, ADAM12, ELN, TLE5, ZBTB16, COL12A1, C18orf32, LDHB, RPS14, CZIB, TNXB, CLEC3B, KLF9, LALBA, MT1X, CCN1, RPL4, MXRA7, RPS20, ABCA8, ANXA1, MT1M, APOD, RNASEK, RPL31, FBN1, CD55, RPS16, SOD2, PIK3R1, RBIS, CEBPB, CTHRC1, TRAPPC5, IFITM1, FAH, RAMP2, MARCKSL1, RPS29, DCN, PODN, RPL21, RPL38, HES1, CALM2, PI16, MMP2, C1R, CEBPD, CRIP1, TPPP3, GAS6, JUND, IGFBP3, GPC3, RPL7, LMNA

Column: crc-23-0330-s10.xlsx-Fig_3-Unnamed_1
Caption: Contains unprocessed images and raw data used to generate graphs  Click here for additional data file
Genes (16): FABP3, LYZ, FASN, UGP2, MRC1, PLIN2, CD36, G0S2, BRCA2, BRCA1, XDH, FOLR1, TNFRSF11B, SPP1, C6orf15, LPL

Column: crc-23-0330-s09.xlsx-Epithelial-BRCA1_versus_BRCA2
Caption: (Supplementary Tables S3–S5). Differences between cells of BRCA1 and BRCA2 mutation carriers were minor (**Supplementary Table S5**)  Table S5: Gene expression differences in epithelial cells, endothelial cells and fibroblasts of BRCA1 mutation carrier compared to BRCA2 mutation carrier  Click here for additional data file
Genes (24): PTN, DIO2, RBP1, ACTA2, ALB, MUCL1, PLCG2, IGFBP5, PIP, MGP, TFF1, CXCL13, MYLK, CXCL3, TPM2, S100A6, TFF3, MYL9, TIMP1, KRT14, TAGLN, CST3, MYBPC1, CITED1

Column: crc-23-0330-s09.xlsx-Endothelial-BRCA1_versus_BRCA2
Genes (11): JUNB, MMRN1, HLA-C, AKR1C1, CCL2, CXCL2, PLCG2, LYVE1, FOSB, PTGS2, S100A4

Column: crc-23-0330-s09.xlsx-Fibroblasts-BRCA1_versus_BRCA2
Genes (10): MYOC, IFI6, NTRK2, IER3, LY6E, SFRP2, IFI27, CXCL14, COL14A1, ISG15
